Gene lists read by software from the paper's tables and supplementary files (Rummagene). Names were converted to human gene symbols, whatever the organism studied; row order is not kept.

Genes (250): ACADSB, ACP3, AFDN, AGPAT5, ALCAM, ALOX5AP, ANKHD1, ANKRD17, APC, APLP2, APOBEC3B, ARID3A, ATG3, ATP5MF, ATP8B4, AURKA, AURKB, BAG5, BCAM, BCS1L, BLTP2, BMP8B, BRD7, BTN3A3, BUD31, BYSL, CAB39, CABP1, CADM1, CC2D1B, CCDC22, CCDC93, CCNDBP1, CDC20, CEBPB, CHSY1, CKAP2, CLIP2, CNOT12, CNOT9, COL6A1, COP1, CORO2B, COX19, CPM, CPNE2, CSNK1A1, CWC22, CYFIP2, CYP51A1, CYTH1, CYTH4, DCAF5, DCTD, DLG5, DNAL4, DPH3, DPYD, DPYSL2, DTNBP1, EDC3, EDEM3, EMB, EPS8, ETFDH, EWSR1, FDX2, FECH, FRMD4A, GAS7, GCLM, GDAP2, GOLIM4, GRK2, GRWD1, GTSF1, HK2, HLX, HMGCS1, HMOX2, IBA57, ICA1, IFIH1, IKBIP, IL18, INCENP, IPO13, IQGAP3, IRF2BP2, IRF8, JADE2, JAK1, KDM3A, KDM4B, KDM5B, KDM5C, KIF22, LANCL2, LDHA, LEO1, LIG4, LILRA2, LMF2, LMO7, LSP1, MAFF, MAN2B2, MAP7D1, MAPK1, ME1, MECP2, MED29, MICAL2, MMAA, MORC3, MRC2, MRPS27, MRPS30, MTMR11, MYD88, MYLK, MYO1C, MYO1F, NAA20, NAMPT, NAPA, NAPRT, NARS2, NDUFB6, NDUFC1, NDUFV3, NEDD1, NEK4, NF2, NFS1, NFYB, NOP53, NRBF2, NT5C3A, NUSAP1, OAS2, OBSL1, OGFR, P4HA1, P4HA2, PACS2, PDCD4, PDP1, PITRM1, PJA2, PKIB, PLEK, PLSCR1, POLG, POP1, PPDPF, PPIC, PPIL1, PPP1R16A, PRAG1, PRAM1, PREX1, PRPF18, PRR5L, PSAP, PSMD11, PTCD1, RAB11FIP2, RABAC1, RADX, RBM17, RBM23, RBPJ, RCAN1, RELA, RHBDD2, RNASET2, RNF14, RNF146, RNF149, RPL15, RPL23, RPL4, RRM1, RSL1D1, RTP4, RUNX3, SART3, SASS6, SATB2, SDHB, SFT2D2, SGK3, SHROOM1, SIAE, SKAP2, SLC15A3, SLC29A1, SLC2A1, SLC2A14, SLFN5, SMC4, SMG9, SMPDL3A, SORL1, SPG7, SRP72, STAU2, STX10, TBC1D10A, TBL2, TGFBI, THTPA, THUMPD1, TIPE2, TMEM51, TMLHE, TNFAIP3, TNS1, TNS3, TOMM34, TPGS1, TPM1, TPM2, TPM4, TRIM2, TRIM4, TRIM56, TRMT112, TUBB1, TYMP, UBE2K, UBE2T, UBR3, UHRF1, USE1, WDR43, WDR6, ZBTB21, ZC3H12D, ZCRB1, ZER1, ZFAND5, ZNF217, ZNF316, ZNF318, ZNF428, ZNF511, ZNF574, ZWINT
Column: pone.0323227.s003.xlsx-Sig_Mod_proteins_Ld-Gene; pone.0323227.s004.xlsx-Sig_Mod_proteins_Ld-Gene

Genes (138): ACADSB, AGPAT5, ANKHD1, ANKRD17, APC, ATP5MF, BAG5, BCS1L, BLTP2, BRD7, BTN3A3, BYSL, CAB39, CABP1, CC2D1B, CCDC22, CCDC93, CEBPB, CHSY1, CLIP2, CNOT12, CNOT9, COL6A1, CORO2B, COX19, CWC22, CYP51A1, DCAF5, DPYD, DPYSL2, DTNBP1, EDC3, EMB, ETFDH, FDX2, FECH, FRMD4A, GAS7, GCLM, GDAP2, GOLIM4, GRWD1, HK2, HLX, HMOX2, IBA57, IFIH1, IKBIP, IPO13, IRF2BP2, KDM3A, KDM4B, KDM5B, KDM5C, LDHA, LEO1, LIG4, LMF2, LSP1, MAFF, ME1, MECP2, MED29, MICAL2, MMAA, MORC3, MRPS27, MRPS30, MTMR11, MYD88, MYO1C, NAA20, NAMPT, NAPA, NAPRT, NDUFV3, NFS1, NFYB, NRBF2, NT5C3A, OAS2, OGFR, P4HA1, P4HA2, PDP1, PITRM1, PLEK, PLSCR1, POLG, POP1, PPP1R16A, PRAG1, PRPF18, PSMD11, PTCD1, RAB11FIP2, RABAC1, RADX, RBM17, RBPJ, RCAN1, RHBDD2, RNF146, RPL15, RPL23, RPL4, RTP4, RUNX3, SART3, SDHB, SHROOM1, SLC15A3, SLC2A1, SLC2A14, SPG7, STX10, TBC1D10A, TBL2, THTPA, THUMPD1, TMEM51, TMLHE, TNFAIP3, TNS1, TNS3, TOMM34, TPGS1, TPM1, TPM2, TPM4, TRIM56, TUBB1, TYMP, USE1, WDR43, ZBTB21, ZNF217, ZNF318
Column: pone.0323227.s003.xlsx-Sig_Upreg_proteins_Ld-Gene_name

Genes (30): CCDC22, CEBPB, COL6A1, DPYD, HK2, HLX, IFIH1, KDM3A, KDM5B, MAFF, MTMR11, NDUFV3, OAS2, P4HA1, P4HA2, PTCD1, RADX, RCAN1, SDHB, SLC2A1, SLC2A14, SPG7, TBC1D10A, THTPA, TMEM51, TNFAIP3, TNS1, TOMM34, TPGS1, ZBTB21
Column: pone.0323227.s003.xlsx-Top_30_sig_upreg-Gene_name

Genes (112): ACP3, AFDN, ALCAM, ALOX5AP, APLP2, APOBEC3B, ARID3A, ATG3, ATP8B4, AURKA, AURKB, BCAM, BMP8B, BUD31, CADM1, CCNDBP1, CDC20, CKAP2, COP1, CPM, CPNE2, CSNK1A1, CYFIP2, CYTH1, CYTH4, DCTD, DLG5, DNAL4, DPH3, EDEM3, EPS8, EWSR1, GRK2, GTSF1, HMGCS1, ICA1, IL18, INCENP, IQGAP3, IRF8, JADE2, JAK1, KIF22, LANCL2, LILRA2, LMO7, MAN2B2, MAP7D1, MAPK1, MRC2, MYLK, MYO1F, NARS2, NDUFB6, NDUFC1, NEDD1, NEK4, NF2, NOP53, NUSAP1, OBSL1, PACS2, PDCD4, PJA2, PKIB, PPDPF, PPIC, PPIL1, PRAM1, PREX1, PRR5L, PSAP, RBM23, RELA, RNASET2, RNF14, RNF149, RRM1, RSL1D1, SASS6, SATB2, SFT2D2, SGK3, SIAE, SKAP2, SLC29A1, SLFN5, SMC4, SMG9, SMPDL3A, SORL1, SRP72, STAU2, TGFBI, TIPE2, TRIM2, TRIM4, TRMT112, UBE2K, UBE2T, UBR3, UHRF1, WDR6, ZC3H12D, ZCRB1, ZER1, ZFAND5, ZNF316, ZNF428, ZNF511, ZNF574, ZWINT
Column: pone.0323227.s003.xlsx-Sig_Downreg_proteins_Ld-Genes

Genes (30): ALCAM, APOBEC3B, ATP8B4, AURKA, AURKB, BCAM, CCNDBP1, CDC20, DLG5, GTSF1, INCENP, JADE2, KIF22, LILRA2, NDUFB6, NEK4, NUSAP1, PJA2, PKIB, PPDPF, PRAM1, PREX1, RBM23, SORL1, TGFBI, UBE2T, ZC3H12D, ZER1, ZNF574, ZWINT
Column: pone.0323227.s003.xlsx-Top_30_sig_downreg-Genes

Genes (243): ACADSB, ACP3, AFDN, AGPAT5, ALCAM, ALOX5AP, ANKHD1, ANKRD17, APC, APLP2, APOBEC3B, ARID3A, ATG3, ATP5MF, AURKB, BAG5, BCS1L, BLTP2, BMP8B, BRD7, BTN3A3, BUD31, BYSL, CAB39, CABP1, CADM1, CC2D1B, CCDC22, CCDC93, CCNDBP1, CDC20, CEBPB, CHSY1, CKAP2, CLIP2, CNOT12, CNOT9, COL6A1, COP1, CORO2B, COX19, CPM, CPNE2, CSNK1A1, CWC22, CYFIP2, CYP51A1, CYTH1, CYTH4, DCAF5, DCTD, DLG5, DNAL4, DPYD, DPYSL2, DTNBP1, EDC3, EDEM3, EMB, EPS8, ETFDH, EWSR1, FDX2, FECH, FRMD4A, GAS7, GCLM, GDAP2, GOLIM4, GRK2, GRWD1, GTSF1, HK2, HLX, HMGCS1, HMOX2, IBA57, ICA1, IFIH1, IKBIP, IL18, INCENP, IPO13, IQGAP3, IRF2BP2, IRF8, JADE2, JAK1, KDM3A, KDM4B, KDM5B, KDM5C, KIF22, LANCL2, LDHA, LEO1, LIG4, LILRA2, LMF2, LMO7, LSP1, MAFF, MAN2B2, MAP7D1, MAPK1, ME1, MECP2, MED29, MICAL2, MMAA, MORC3, MRC2, MRPS27, MRPS30, MTMR11, MYD88, MYLK, MYO1C, MYO1F, NAA20, NAMPT, NAPA, NAPRT, NARS2, NDUFB6, NDUFC1, NDUFV3, NEDD1, NEK4, NF2, NFS1, NFYB, NOP53, NRBF2, NT5C3A, NUSAP1, OAS2, OBSL1, OGFR, P4HA1, P4HA2, PACS2, PDCD4, PDP1, PITRM1, PJA2, PKIB, PLEK, PLSCR1, POLG, POP1, PPDPF, PPIC, PPIL1, PPP1R16A, PRAG1, PRAM1, PREX1, PRPF18, PRR5L, PSAP, PSMD11, PTCD1, RABAC1, RADX, RBM17, RBM23, RBPJ, RCAN1, RELA, RHBDD2, RNASET2, RNF14, RNF146, RNF149, RPL15, RPL23, RPL4, RRM1, RSL1D1, RTP4, RUNX3, SART3, SASS6, SATB2, SDHB, SFT2D2, SGK3, SHROOM1, SIAE, SKAP2, SLC15A3, SLC29A1, SLC2A1, SLC2A14, SLFN5, SMC4, SMG9, SMPDL3A, SORL1, SPG7, SRP72, STAU2, STX10, TBC1D10A, TBL2, TGFBI, THTPA, THUMPD1, TIPE2, TMEM51, TMLHE, TNFAIP3, TNS1, TNS3, TOMM34, TPGS1, TPM1, TPM2, TPM4, TRIM2, TRIM4, TRIM56, TRMT112, TUBB1, TYMP, UBE2K, UBE2T, UBR3, UHRF1, USE1, WDR43, WDR6, ZBTB21, ZC3H12D, ZCRB1, ZFAND5, ZNF217, ZNF316, ZNF318, ZNF428, ZNF574, ZWINT
Column: pone.0323227.s004.xlsx-All_3_C-D_YY1_dep-Gene_name

Genes (31): AFDN, ANKRD17, COX19, CYFIP2, DLG5, DPYSL2, EDEM3, EPS8, FRMD4A, GOLIM4, GRK2, INCENP, IQGAP3, JADE2, KDM4B, KIF22, MAPK1, ME1, MYO1C, NDUFB6, NF2, P4HA2, PDP1, PITRM1, PKIB, PLEK, SLFN5, SMC4, TPGS1, TRIM2, WDR6
Column: pone.0323227.s004.xlsx-Ld_mod_YY1_dep_proteins-Gene_name

Genes (8): ANKRD17, COX19, DPYSL2, FRMD4A, GOLIM4, ME1, PLEK, TPGS1
Column: pone.0323227.s004.xlsx-Ld_upreg_YY1_KD_recover-Gene_name

Genes (8): AFDN, CYFIP2, DLG5, EDEM3, NDUFB6, SLFN5, TRIM2, WDR6
Column: pone.0323227.s004.xlsx-LD_down_YY1_KD_recover-Gene_name

Genes (536): ABCB10, ABL1, ACAD10, ACE, ACOT1, ACOT7, ACOT9, ACTR8, ACYP2, ADGRE2, AFDN, AFF4, AIDA, AKT1S1, ALDH4A1, ALDH9A1, AMFR, ANKH, ANXA2, AP2A1, AP4S1, APOBR, AQR, ARB2A, ARFGAP1, ARFGAP2, ARHGAP1, ARHGAP25, ARHGEF1, ARID3A, ARL15, ARMC8, ASCC2, ASCC3, ATF6B, ATG4B, ATIC, ATP2B1, ATP7A, ATP9A, AURKB, B3GALT6, B4GALT7, BCAR1, BCL2L11, BCL2L13, BLOC1S3, BLVRB, BORCS5, C2, C5orf22, CAAP1, CAB39, CAB39L, CADM1, CALU, CAMK2B, CAPRIN1, CASP3, CBFB, CBR3, CBX6, CCDC174, CCDC47, CCPG1, CCT3, CD2BP2, CD300A, CD63, CD99, CEMIP2, CENPA, CEP131, CETN2, CETN3, CHCHD2, CHD7, CHFR, CHKB, CHSY1, CIAO2A, CLIP2, CLP1, CLTA, CLUH, CNNM3, CNOT9, COA6, COG5, COMT, COPG1, COQ8B, CORO7, COX16, CPNE1, CPNE8, CPOX, CPSF3, CRKL, CRLF3, CRYBB1, CSE1L, CSGALNACT2, CTDNEP1, CTNNA1, CTSL, CTSZ, CTTN, CUX1, CXADR, CXorf38, CYB561D2, CYB5R2, CYP51A1, DCTN4, DCUN1D5, DDX1, DDX25, DDX3X, DGKQ, DHRS9, DHX16, DHX36, DIP2B, DLGAP4, DNM1L, DNM3, DOCK7, DOCK8, DOK1, DPP7, DPYSL2, DVL1, DYNC1LI1, EARS2, EDEM1, EDEM3, EHD1, EIF1AY, EIF2B4, EIF2S1, ELMO2, ELP1, ELP4, EMC4, ENDOG, EPB41L2, EPRS1, ERCC2, ERO1A, ETF1, ETS1, EXOSC2, FAM114A2, FAR2, FARSA, FASTKD4, FBXL6, FBXO28, FBXO6, FDX2, FDXR, FGD4, FHL3, FIG4, FKBP2, FKBP3, FLNB, FLOT2, FMNL2, FMR1, FNDC3A, FNTA, FOSL2, FRMD4A, FRMD8, FUBP3, FUT4, GAREM1, GBF1, GCDH, GEMIN6, GFM1, GFPT1, GFUS, GGT1, GLRX5, GNS, GOLGB1, GOLPH3L, GRB2, GSN, HACD4, HARS2, HCFC1, HDAC2, HDGF, HDGFL2, HDHD3, HERC2, HLX, HMGB3, HOMER1, HPRT1, HSCB, HUWE1, IBA57, IFNGR1, IGF2BP2, IKBKE, IKZF1, INA, INTS13, INTS5, IQGAP1, IQGAP2, IRAK4, IRF9, ISCU, ISOC1, ITCH, ITM2B, ITPR2, JAK2, JMJD1C, KDM2A, KDM2B, KDM3A, KDM5C, KIAA0319L, KIAA1143, KIF2C, KIF4A, LANCL2, LARP4B, LAS1L, LILRB2, LILRB4, LIMK1, LIN54, LMAN2L, LOXL4, LPIN1, LRRC14, LRRC58, LYZ, MACROH2A2, MAD2L1, MAFG, MAP3K11, MAP3K20, MAP4K3, MAPK1, MBLAC2, MCM2, MCM5, MDN1, MED20, MED22, METTL15, MGST1, MICALL2, MIPEP, MKI67, MLXIPL, MOSPD2, MOV10, MPHOSPH8, MRC2, MRPL16, MRPS15, MRPS26, MRRF, MRTO4, MSH6, MSR1, MT-CO2, MTF2, MTHFS, MYO1C, NAA50, NADK2, NAGLU, NAPG, NCAPH, NCDN, NCK2, NCKIPSD, NCOR1, NCSTN, NDEL1, NDUFAF7, NELFA, NFIL3, NFS1, NFX1, NIBAN2, NLE1, NMI, NOL9, NPC1, NR3C1, NRAS, NRDE2, NT5DC1, NT5E, NUDCD2, NUDT16L1, NUDT4, NUDT5, NUMA1, NUP133, NUSAP1, OGFR, OVCA2, P4HTM, PACS2, PALD1, PCID2, PCNP, PCYT2, PDHA1, PDLIM2, PDP1, PECAM1, PECR, PEX13, PFDN4, PFKFB4, PHLDB1, PLAUR, PMF1, PMS2, PNPLA2, POGLUT1, POLD1, POLG, POLR1A, POLR1F, POLR2G, POP1, PPP1R3D, PPP2CA, PPP5C, PRDX2, PRMT1, PRPF18, PRPSAP1, PSMA6, PSMA7, PSMB2, PSMG2, PTCD1, PTPRJ, PTPRK, PUM2, PYCR1, PYM1, QSER1, R3HDM1, RAB12, RAB24, RAB3GAP1, RAB4A, RAB7B, RALGAPA2, RBL2, RBM17, RCOR3, RELA, RFC1, RFX5, RHOG, RHOT1, RICTOR, RIPK1, RNF169, RNF185, RNPEP, RPL35, RPL36AL, RPL37A, RPP25, RPS6KA3, RPS6KA4, RPTOR, RRAS, RRM1, RRM2, RUFY1, RUFY2, RUSF1, S100A13, SACK1H, SASH1, SCAMP1, SCAMP3, SCFD1, SCIN, SCOC, SCRN2, SDC2, SEC11C, SEC31A, SENP5, SERBP1, SERPINI1, SF3B3, SF3B4, SGSH, SIPA1, SIPA1L2, SIRPA, SLC12A9, SLC16A7, SLC20A2, SLC25A10, SLC25A12, SLC25A35, SLC27A4, SLC30A6, SLC37A2, SLC39A14, SLC3A2, SLC75A1, SLC7A5, SLFN5, SLITRK4, SMAP2, SMC4, SMG1, SMG7, SNAP23, SNRPD2, SNTB1, SNX18, SNX27, SP1, SPC24, SPECC1, SPNS1, SPP1, SPRED2, SPRY4, SQLE, SRCAP, ST3GAL4, ST3GAL5, STAT5B, STK11IP, STRN3, STRN4, STX10, STX12, STX5, STX8, SUN1, SUPV3L1, SVIL, SYNE3, SYNJ2BP, SYTL1, TAF6, TAMM41, TDG, TELO2, TERF2, TESC, TFEB, TFRC, TGFBR1, TGOLN2, THBD, THNSL1, TJAP1, TMEM63A, TMEM68, TMEM87A, TNIP1, TOMM20, TPGS1, TPK1, TPM1, TPX2, TRAPPC6B, TRIM25, TRIM28, TRIM56, TRIP10, TRIP11, TRIP4, TRIT1, TRMT1, TRPM7, TUBB4B, TUT7, TWF2, TXNIP, TXNRD1, TYMP, UBA2, UBA3, UBA5, UBAC2, UBAP2L, UBE2F, UBE2Z, UBXN4, UFC1, UQCRFS1, USP10, USP2, USP3, UTRN, VAMP7, VPS26C, VPS33B, VPS35L, VRK3, WDR70, WIZ, XTBD1, YARS2, YBX1, YIPF5, YRDC, YY1, ZBTB11, ZC3H4, ZMYM2, ZNF217, ZNF22, ZNF281, ZNF512, ZNF561, ZNF800
Column: pone.0323227.s005.xlsx-Sig_mod_proteins_YY1_KD-Gene_name

Genes (291): ABCB10, ABL1, ACAD10, ACE, ACOT9, ACTR8, ACYP2, ADGRE2, AFDN, AFF4, AIDA, AKT1S1, ALDH4A1, ALDH9A1, AMFR, ANKH, ANXA2, APOBR, AQR, ARFGAP1, ARFGAP2, ARHGAP25, ARID3A, ATF6B, ATP2B1, ATP7A, BCAR1, BCL2L11, BCL2L13, BLVRB, C2, CAAP1, CAB39L, CADM1, CALU, CBFB, CBR3, CCDC174, CCDC47, CD2BP2, CD300A, CD63, CD99, CEMIP2, CENPA, CHCHD2, CHFR, CLIP2, CLP1, CLTA, CNOT9, COA6, COPG1, COQ8B, COX16, CPOX, CRKL, CRLF3, CRYBB1, CSGALNACT2, CTDNEP1, CTNNA1, CTSL, CTSZ, CTTN, CYB561D2, CYB5R2, DCTN4, DHX16, DIP2B, DNM1L, DNM3, DOCK7, DPP7, DVL1, DYNC1LI1, EDEM1, EDEM3, EHD1, EIF2B4, EIF2S1, ELMO2, EMC4, ENDOG, ERO1A, ETS1, FBXO28, FBXO6, FDX2, FDXR, FKBP2, FLOT2, FMNL2, FMR1, FNDC3A, FOSL2, FRMD8, FUBP3, GCDH, GFPT1, GGT1, GLRX5, GNS, GOLGB1, HARS2, HCFC1, HDGF, HDGFL2, HDHD3, HLX, HOMER1, HSCB, IFNGR1, IGF2BP2, IKBKE, INA, IQGAP1, IQGAP2, IRF9, ISCU, ITM2B, JAK2, JMJD1C, KDM2A, KDM3A, KDM5C, KIAA0319L, LARP4B, LAS1L, LILRB2, LOXL4, LPIN1, LRRC14, MAFG, MAP3K11, MAP3K20, MBLAC2, MED20, MED22, MOV10, MRPL16, MRRF, MSR1, MT-CO2, MYO1C, NAA50, NADK2, NAGLU, NAPG, NCKIPSD, NCOR1, NCSTN, NDEL1, NDUFAF7, NELFA, NFIL3, NFS1, NIBAN2, NMI, NPC1, NR3C1, NRAS, NT5E, NUDCD2, OGFR, PCNP, PCYT2, PDHA1, PDLIM2, PDP1, PECAM1, PECR, PFDN4, PLAUR, PMS2, PNPLA2, POLG, POP1, PPP1R3D, PRDX2, PSMA7, PSMB2, PTCD1, PTPRJ, PYCR1, PYM1, QSER1, RAB12, RBL2, RBM17, RELA, RFX5, RHOG, RICTOR, RIPK1, RNF169, RNF185, RPL36AL, RPP25, RPTOR, RRAS, RUFY1, RUFY2, SACK1H, SASH1, SCAMP1, SCAMP3, SCFD1, SCOC, SCRN2, SDC2, SEC11C, SEC31A, SENP5, SERBP1, SF3B4, SGSH, SIPA1, SIPA1L2, SIRPA, SLC12A9, SLC25A10, SLC25A35, SLC27A4, SLC30A6, SLC37A2, SLC39A14, SLC3A2, SLC75A1, SLC7A5, SLFN5, SLITRK4, SMAP2, SMG1, SNAP23, SNTB1, SNX18, SP1, SPNS1, SPP1, SPRED2, SPRY4, SQLE, SRCAP, ST3GAL5, STX10, STX12, STX5, SUN1, SUPV3L1, SVIL, SYNE3, TAF6, TAMM41, TDG, THBD, THNSL1, TJAP1, TMEM63A, TNIP1, TOMM20, TRIM25, TRIM56, TRIP10, TRIP11, TRMT1, TRPM7, TUT7, TXNIP, TYMP, UBA3, UBAC2, UBAP2L, UBXN4, UFC1, UQCRFS1, UTRN, VRK3, WDR70, WIZ, XTBD1, YARS2, YBX1, YIPF5, ZC3H4, ZNF217, ZNF22, ZNF281, ZNF512, ZNF561, ZNF800
Column: pone.0323227.s005.xlsx-Sig_upreg_proteins_YY1_KD-Gene_name

Genes (245): ACOT1, ACOT7, AP2A1, AP4S1, ARB2A, ARHGAP1, ARHGEF1, ARL15, ARMC8, ASCC2, ASCC3, ATG4B, ATIC, ATP9A, AURKB, B3GALT6, B4GALT7, BLOC1S3, BORCS5, C5orf22, CAB39, CAMK2B, CAPRIN1, CASP3, CBX6, CCPG1, CCT3, CEP131, CETN2, CETN3, CHD7, CHKB, CHSY1, CIAO2A, CLUH, CNNM3, COG5, COMT, CORO7, CPNE1, CPNE8, CPSF3, CSE1L, CUX1, CXADR, CXorf38, CYP51A1, DCUN1D5, DDX1, DDX25, DDX3X, DGKQ, DHRS9, DHX36, DLGAP4, DOCK8, DOK1, DPYSL2, EARS2, EIF1AY, ELP1, ELP4, EPB41L2, EPRS1, ERCC2, ETF1, EXOSC2, FAM114A2, FAR2, FARSA, FASTKD4, FBXL6, FGD4, FHL3, FIG4, FKBP3, FLNB, FNTA, FRMD4A, FUT4, GAREM1, GBF1, GEMIN6, GFM1, GFUS, GOLPH3L, GRB2, GSN, HACD4, HDAC2, HERC2, HMGB3, HPRT1, HUWE1, IBA57, IKZF1, INTS13, INTS5, IRAK4, ISOC1, ITCH, ITPR2, KDM2B, KIAA1143, KIF2C, KIF4A, LANCL2, LILRB4, LIMK1, LIN54, LMAN2L, LRRC58, LYZ, MACROH2A2, MAD2L1, MAP4K3, MAPK1, MCM2, MCM5, MDN1, METTL15, MGST1, MICALL2, MIPEP, MKI67, MLXIPL, MOSPD2, MPHOSPH8, MRC2, MRPS15, MRPS26, MRTO4, MSH6, MTF2, MTHFS, NCAPH, NCDN, NCK2, NFX1, NLE1, NOL9, NRDE2, NT5DC1, NUDT16L1, NUDT4, NUDT5, NUMA1, NUP133, NUSAP1, OVCA2, P4HTM, PACS2, PALD1, PCID2, PEX13, PFKFB4, PHLDB1, PMF1, POGLUT1, POLD1, POLR1A, POLR1F, POLR2G, PPP2CA, PPP5C, PRMT1, PRPF18, PRPSAP1, PSMA6, PSMG2, PTPRK, PUM2, R3HDM1, RAB24, RAB3GAP1, RAB4A, RAB7B, RALGAPA2, RCOR3, RFC1, RHOT1, RNPEP, RPL35, RPL37A, RPS6KA3, RPS6KA4, RRM1, RRM2, RUSF1, S100A13, SCIN, SERPINI1, SF3B3, SLC16A7, SLC20A2, SLC25A12, SMC4, SMG7, SNRPD2, SNX27, SPC24, SPECC1, ST3GAL4, STAT5B, STK11IP, STRN3, STRN4, STX8, SYNJ2BP, SYTL1, TELO2, TERF2, TESC, TFEB, TFRC, TGFBR1, TGOLN2, TMEM68, TMEM87A, TPGS1, TPK1, TPM1, TPX2, TRAPPC6B, TRIM28, TRIP4, TRIT1, TUBB4B, TWF2, TXNRD1, UBA2, UBA5, UBE2F, UBE2Z, USP10, USP2, USP3, VAMP7, VPS26C, VPS33B, VPS35L, YRDC, YY1, ZBTB11, ZMYM2
Column: pone.0323227.s005.xlsx-Sig_downreg_proteins_YY1_KD-Gene

Paper: PMC12080872
